Paper: PMC10592607
Gene lists read by software from the paper's tables and supplementary files (Rummagene). Names were converted to human gene symbols, whatever the organism studied; row order is not kept.

Column: media-2.xlsx-Table_S3-Table_S3_Significant_permutation_rQTLs
Caption: identified here were replicated in the prefrontal cortex RNA-Seq data from the GTEx consortium (**Table S1**)
Genes (1334): MBLAC1, MINDY1, KIN, RMC1, DHRS7, BCHE, CLGN, LHPP, ASAP3, D2HGDH, KAT2B, BMPER, H1-0, CFAP57, METTL26, SAXO6, DTNA, MRPL35, MLF1, PSMB1, SRP9, UMPS, SLC2A11, PDF, MCCC2, EIF2AK1, NMD3, LYRM4, VPS53, RNF141, GFPT1, MFN2, PANX1, KCTD21, SUB1, ADCY3, ATP5F1C, MGLL, H1-3, MRPL18, ARRB1, SDK1, DPYSL4, GUF1, C4A, HSCB, MTMR6, PTPN13, RRP12, QTGAL, NDUFA10, DGKE, ACAA1, DNAAF5, PYGB, HIBADH, ATP5F1E, CCDC171, PIK3C2B, DPH1, NCOA7, SNRPD2, ARSB, DNPH1, MRPS33, ETFA, CTSH, ADA2, YARS2, SCIN, VPS28, ATAD3C, IVD, FOXRED1, KRR1, ITGA6, BORCS5, TMEM200C, CRYZ, TTC5, DLD, AFG2A, EIF2B2, SERAC1, STARD5, PPP4C, BSPRY, MRPL39, GDA, FAHD1, TMEM11, FDXR, SFXN3, FCSK, PRRT2, SHMT1, DPYSL5, PARVA, SNX14, ENTPD2, TACO1, THYN1, SDHAF4, RIT2, TOM1L2, VAMP3, NAPRT, TRPM3, NLRP2, PSAT1, ADSL, WDR7, NDUFS2, EDRF1, NYAP2, AKR1C1, S100A13, COPE, HADHB, TARS1, COA7, ASPA, TST, PDHB, ETAA1, SLC6A12, KRI1, SND1, ACADM, DISP2, GSTM4, PEPD, MIS18BP1, MRPL54, SYNM, PXK, GRID2, KPNA5, POLR2G, GTF2F1, CBR3, CYBC1, ECH1, AK5, ADCK1, GON4L, ATP2A3, COQ9, TAP2, TRIM25, RCBTB1, ADAM15, IDUA, KBTBD3, CCDC57, LACTB2, GALNT7, ASRGL1, PTPRN2, SQSTM1, COQ5, CADM2, SCFD1, DOCK7, LRRC41, WDR33, SDHC, DDO, PPP3CB, PGAM2, IQCB1, SIRPB1, FN3K, CCDC122, KLHL9, OCIAD1, TSPAN15, CTSB, MADD, DUS2, F5, RAB37, LMF1, ABCC8, NUP88, BTN2A1, SCRG1, EXOC4, YTHDC2, TTC39B, LIN7C, FAIM, GALC, NAAA, APOBR, NT5DC2, SHC2, EGFR, PNPT1, NEK4, THEM6, KIAA0319, CSDC2, EFHD1, ALDH2, KLHDC9, GALK2, SPG7, RANBP1, TCP11L1, PCDHB8, PLOD1, CLTCL1, GLCE, SCRN2, NIT1, ADK, MCMBP, INTS4, PTGR1, TIMM13, MAN1B1, TUBB2A, CYP4F3, CPVL, EFEMP1, OTUD7A, NDUFAB1, ARHGAP25, SLC41A1, MTUS1, ING5, IPCEF1, BNIP1, BCL2L13, WWP2, BZW1, SOD3, MFAP1, TRPV2, MFGE8, RNH1, COL16A1, RUSF1, IFT74, TFB1M, SERINC5, SPAG7, TBCA, RMND5A, MUL1, DHTKD1, RARS1, ODR4, POMGNT2, BLTP1, SSH2, NDUFS4, HMGCLL1, DNAH5, VPS39, MARCKSL1, ARHGEF10, BKGD, COL6A1, MTARC2, LGI3, LAMC1, DNAH9, NAT10, LUZP1, NASP, GATB, ENGASE, HMBS, COMMD4, TESC, MRE11, CNNM2, HMGCL, DDX17, PGM2, NUP43, ABHD14B, SDCCAG8, NELFB, NMRAL1, WASHC3, UROS, CROCC, PRPSAP2, SCN7A, BDH1, FOXRED2, SRR, ERO1B, RCHY1, CHCHD6, UCHL1, CISD2, GPRC5B, TECPR2, BLVRA, PCDHA10, NFU1, ATP6V1E2, HDHD3, PRMT7, ZDHHC5, S100A1, CASP7, RB1, PTPN14, FBXO38, HLA-DRB1, HNRNPA3, NUP54, PCDHA8, RASA3, KIAA0930, PEAK1, COL5A2, H6PD, RIPK2, STAM2, CA4, ACOT11, PPFIA2, VAV3, NTPCR, TSPYL5, CIAPIN1, PTPRE, ME1, TES, CSPP1, NOP56, TBC1D31, WIPI1, TMEM70, MAPK12, MAT2A, PLEKHA2, AGL, PPP3CC, NDUFS5, FHIP1B, MICA, GALNS, TSTD1, FUCA2, POLR1E, AGRN, CSGALNACT1, GRWD1, RPS12, VPS35L, ATP11B, OLFM2, MSMO1, PRUNE1, MRPL1, DNAJA4, AGBL3, MRPS27, IRF3, PTER, HBS1L, PCDHGC3, BCAT1, TXNDC12, ADCK5, PNPLA7, PPFIBP2, FAM171A1, ASL, JMJD1C, CRLF3, MICU1, IRGQ, NUP107, SCP2, PAK4, MAP7D1, CACNB3, G3BP1, LSG1, PPOX, WASHC4, CHCHD2, WASHC5, NSUN4, STAT6, MRPL27, LONP1, MPZ, TSPAN14, NUP85, CALU, TIA1, DNAJC27, PLXND1, TSFM, TYW5, CPM, MAP1LC3A, GSTM3, NOMO3, CAT, PSMC3IP, COQ7, AEBP1, GSTM1, ABCB8, DHRS1, AIF1L, IQSEC3, TUBA1C, SLC27A2, SLC30A9, GPD1L, TRIM65, ERMP1, FBLN7, COQ3, ADAM9, ANKH, VPS41, GCFC2, SARDH, CACHD1, GOSR2, NAXD, EPDR1, NDUFA3, POLR2E, MKNK1, CCDC9, PEF1, TSPYL4, DARS2, HIBCH, ZMAT2, COPA, COMMD5, DENND10, PCDHGB7, GSDME, SFI1, SLC27A6, ASNS, KIF21B, EYS, STMN4, CD109, SURF1, LRRC8C, LARP7, ANKRD50, NT5C1A, AP5B1, NT5E, SUN1, NEDD4L, TP53I3, HSD17B11, FN3KRP, SLC25A24, BSN, LDAH, ANKRD65, KCTD7, HYI, SNRPN, OGN, FECH, LAMC3, PCCB, MKRN1, MMAA, POGLUT1, CYBRD1, PISD, TMED5, STK16, MTCH2, SAMHD1, LLGL1, VIPAS39, SNRK, PDLIM4, MPI, PFKL, PLCH1, PPA1, FBLL1, SPATS2L, CANT1, DDX20, BZW2, LCLAT1, FPGT, PTGR3, PCNT, PBLD, PRODH, JMY, NMT2, BRK1, DDX60, RPA2, MCM6, GLDN, MRS2, CRAT, CARHSP1, IDH3A, HLCS, RMDN3, S100B, KYAT3, VWA7, LIMK1, PITRM1, OSTF1, CCDC25, DHODH, MCAT, LYNX1, SNX32, RALB, ENPP6, HELB, SHISA4, CDC42BPA, SPATA7, ZNF208, KHNYN, GFRA1, FARSB, RPRD1A, NACA, SIRPA, AP3B1, UQCC1, ANXA11, PDIA2, PIK3CD, MICAL1, GPC5, IRAG2, DENND3, SUPV3L1, ENPP2, RSU1, HNRNPAB, MED17, TXNRD2, PTPN23, FAS, C1GALT1, RIF1, ST13, RPAIN, TRIM47, FOLH1, NFRKB, ACOT1, TTC27, UGGT2, PLPP3, AKAP8, NIPSNAP3A, RAB28, NME1, NDUFAF5, ITGB2, RTN4RL2, FAM221A, CLCC1, WDSUB1, RPL10A, DECR1, GRAMD1A, APBB2, DGKQ, NQO2, EIF2B3, MYO15A, MON1B, SRD5A3, SPOUT1, PIGH, DSP, UBE2Z, DYNC1I2, RAMAC, TBCK, CNTNAP3B, LSM6, GTPBP3, TTLL1, SMARCA5, SPEF2, MANBA, SLC27A1, CRYBG3, SF3B2, RAP1GAP2, QSOX1, EPB41L1, LSS, SULT1A1, CEP63, GATD3, AGT, CCT6B, DBNL, NDUFV3, PLCXD3, DIP2A, HEBP2, PYROXD2, UBAP2, GOLM1, FTL, UBE2H, TDRKH, CTBP1, NPC1, TRAPPC12, PRKCD, ACOT2, NUP205, SORD, RAPGEF5, LRRC8A, PIBF1, MCEE, MSH3, CLIP2, MAGEF1, CFDP1, DCTN4, PNMA2, RFT1, MCM3AP, ALDH16A1, KBTBD2, TAB1, PNPO, POT1, DYNC2H1, PANK1, FTSJ3, BABAM2, ACSL6, STAT5B, BHMT, AK4, DIPK1A, GSTZ1, GSTM5, SLC12A5, RNASEL, PDZRN3, PCDHA9, GNG11, MCM4, ELAPOR1, LAMA2, NUDT14, TANK, SH3GL2, GFER, AASDH, PTGR2, ANXA5, GAB2, DENND1A, ALAD, CBR1, AKAP13, NKIRAS1, B3GLCT, FAH, RRM1, COX7A2L, CD82, POGLUT3, PRPF18, ATP5PO, GKAP1, LIAS, EPB41L2, WDR91, PLA2G4C, ATP9A, SUMF2, RPL9, ORMDL3, ANXA6, C5, ERCC6L2, RTF2, SLC25A16, NIPSNAP1, SENP2, CDC16, ITGA2, CKB, PMM2, THNSL2, ARIH2, NCDN, CAV1, FKBP9, RFC3, RNMT, PPM1K, BBS9, MRPL43, CHD1L, LEMD2, PLAAT3, ECI2, LPCAT2, GNL3, PRKN, KIAA1755, SDHA, RPS2, EI24, PSMC3, LGALS8, RAB3B, MTHFD1, PLSCR4, GALM, SLC7A8, GGH, CD59, TDP2, ACYP1, CCS, PURB, TMEM186, ROS1, PTPA, DDRGK1, GPX4, SLC12A2, SLC6A7, AMPD3, HLA-C, SCCPDH, NRBP1, YWHAG, ENTPD3, GBA2, PLGRKT, RAB3D, CHORDC1, CPNE3, DMAC2L, MCCC1, LACTB, SRP14, FAM234B, SHF, SARS2, ANKMY2, WWOX, SDCBP, CCDC66, ANKRD27, CTSF, PRAM1, GOPC, ELP3, CPLX1, TMEM165, MYOM2, TEDC2, MYT1L, VASN, KHK, ANKRD26, FAM114A1, FAM114A2, MAPKBP1, PSMG1, CNTLN, PKP1, RRP15, ANP32A, SLC33A1, MIB2, SLC12A1, RPAP1, PLS1, STX6, CCDC127, HSPA4, TTC19, PIEZO1, PPIA, EXT2, COG4, CHADL, CERS5, STK10, H1-2, SH3PXD2B, DRC9, DIDO1, NOC4L, DCAF7, PRKG1, FEZ2, RNASET2, FAM167A, ELAC2, DNAAF9, TIPRL, GCDH, ATG2B, KIF16B, EFR3A, NPRL3, ARHGEF28, IFIT5, TRAPPC2L, CNOT3, ARL6IP5, CTSC, RNPEP, RPS14, PNP, NEK1, MRPL11, ELP1, CIB1, SCAI, APIP, RPS11, HEBP1, HCLS1, POLR1A, LAP3, FASTKD5, IRAG1, CNTN2, MRTFA, SGSH, CYB5R2, TTL, FREM2, DRG1, COA1, AGMAT, CCHCR1, PCDHB9, CAPG, RAB3IL1, PNMA8B, PLCD3, LYSMD2, SEPTIN9, STEAP2, MBD4, SNX16, LRRK2, ANKRD36C, ACOX3, RPL27A, RMDN2, ARMC10, INTS1, LAMP1, ALDH3A2, PAAF1, TULP3, PCDHB12, HPCAL4, TPT1, ACAP2, TRIP11, RINT1, RASA2, C15orf40, BBS7, YEATS4, PCDHA7, NCAPG2, MAPDA, TYMP, PCP4L1, VPS36, BMPR2, EOGT, GSDMD, TBCD, NAXE, GPNMB, SLFN5, RASA1, RPL14, CNN2, FCHO1, RETSAT, MSH2, VWA8, LRRC8B, RAB11FIP5, SELENBP1, PACS1, PGM2L1, ANO4, GNB1L, MCUR1, ADARB2, CFAP418, NDUFA2, MAP1S, ZMPSTE24, RYR1, PCDHGA6, SSTR2, PLXNA2, BMS1, CSPG5, CHPF2, CCDC170, ELOVL5, ARHGAP1, INPP5B, PPIL3, ABCC1, TIMM10, HAGH, NISCH, NAE1, CAB39L, FIBP, WIPF1, HAPLN1, LRPPRC, ATP1A4, SMYD3, ME2, REEP6, PDE4C, EXOG, QPRT, CDH13, SEPTIN2, RAPGEFL1, ANO3, PPFIBP1, TPD52L1, RPL8, RIDA, CYP4V2, MMUT, PGP, BTN3A2, GAA, ADAM17, ADI1, TEFM, NBR1, CDK9, ALG5, IGFBP7, PDCL3, SERGEF, DYNC2I1, SPATA2L, METTL14, RASGRP3, SPATA20, MRPS7, MISO1, GGPS1, LYPLAL1, CPSF1, IAH1, PSRC1, CORO6, TRAPPC4, OSGEP, AK3, MTPN, POLI, PSPH, SPIRE2, TRIP4, AKR1C2, NUDT2, DDX27, PPP1R14B, CCDC92, WNT7A, CADPS, IFT27, CHID1, ERCC2, MAGI3, VARS2, SPTLC1, HSDL1, ERAP1, SRA1, CD151, PTPRK, RRM2B, KCNAB1, NIPSNAP2, PGS1, ABCA9, ACOT4, SYN3, KYAT1, TBC1D9B, ARSA, SLC20A2, CENPE, TIMM21, ENDOG, PNKP, SCAP, PAF1, USP13, MCF2L, PAK5, HPR, ITSN2, HHIPL1, DNAJA3, MRPL51, STX4, MYO6, PRMT3, HMGN4, GLS, ADNP2, EARS2, AMACR, LRPAP1, NRIP2, KIFBP, EIF2AK4, ESYT2, TBC1D8, RMND1, GSTP1, MRPL32, CEP126, MAN2B1, CCDC134, ADPRH, GOT2, SCAPER, SUSD5, TMTC1, ABCA8, ANKEF1, CAVIN3, ADH5, PPA2, FAHD2A, MICU3, GSTM2, SCRN3, SLC15A2, DHRS4, NALCN, GLT8D1, FARP2, SEMA6A, LARS2, INO80, PAWR, AQR, MAN2C1, PTPN12, ERAL1, GFUS, FAM184A, EFCAB7, SV2C, JPT2, ACSF3, SRSF6, ACADS, LSM7, OBSCN, SLC25A27, CAPN7, PPP1R7, COL15A1, ACY3, ALOX5, TTLL12, OSTM1, SLC35F6, C19orf53, EXOC3, WFS1, EPG5, MMAB, TEX2, HHATL, RLBP1, LYRM9, TBC1D4, CFAP251, PDE1C, NARS2, ATL3, PLD1, FCHSD2, EPHA3, CCDC28A, PLXNA4, GFM2, EIF2A, JAM2, TUBGCP4, STAT2, RSAD1, SNUPN, INCENP, MPP7, COX6B1, SLIT2, GANAB, NUB1, NIT2, RPS27A, TUBGCP2, EPHB2, PICK1, DDT, KDM6B, MRPL23, TENM4, COMMD7, ACTR3C, TRMT61B, PSMF1, PRCC, PMS2, TIPE3, SEC23B, DBF4B, EPHX1, CSMD3, NDUFB2, MRPL37, PFDN4, TMEM245, TRPC4AP, GSKIP, YJU2, HPCA, PTCD3, MRI1, PDXDC1, IFT122, MFF, LRRC45, CAST, PRMT9, SPARCL1, NSUN6, TPM2, HDGFL2, CTSD, CD38, ELP2, LRP4, CPNE1, CANX, SNX7, EMC1, NUP42, MAPK3, ALDH5A1, BAIAP3, NUP210, PYROXD1, SCN9A, CRABP1, RMDN1, CFL2, ALDH9A1, MRPS12, SCG3, RPL13, SH3BGRL2, QRSL1, HLA-B, WDR41, MRPL48, BNIP3, ABHD6, IL18R1, TATDN3, NME7, SPRYD4, ARHGAP29, TTN, PELP1, ENPP4, IPO8, P4HTM, WDR18, HSD17B12, HLA-A, CARNS1, MYOF, SESTD1, BBS2, SLC25A32, SIDT1, ART3, NCOR2, EXOSC1, PIGS, WDR36, APOL2, BPHL, TFAM, LIN7B, SEC23IP, GMIP, ECI1, GALNT18, TNXB, DGKD, SRCAP, HDDC2, INA, CZIB, MED30, RPS23, ISCU, SNX10, CLYBL, RAB22A, PFAS, ZDHHC20, FHIT, MRPL21, ARL1, ABCA7, FLT3, CMTR1, NAGA, ACTR5, HLTF, TMEM63A, LNPK, EXOC6, PCDHGB2, NDUFAF1, SH3GL1, CCT2, YWHAB, GPRIN3, PLIN3, ITIH2, PIGQ, HPF1, TTC38, CYB5R3, MRPL28, YIPF5, ABCC9, CDC23, SPINDOC, SLC4A8, NOL6, TAMM41, CPAP, TPST1, VPS13D, CCDC146, SLC14A1, ATIC, ITGAV, EPHX2, TTC13, FGL2, ADHFE1, NFX1, L3HYPDH, LRRC40, SMYD4, ALG1, NADK2, SLC2A5, ARHGAP22, ERAP2, MYORG, RRN3, IFNAR1, ASAH1, CCT3, COA6, CLPP, RECQL, MVK, SCAMP2, SNX19, COX11, EPB41L5, CDK18, ABCA5, ADIRF, GUK1, PSMD2, GRM4, NUDT12, SORCS1, HLA-DPB1, GIMAP1, ZFHX3, MRPL40, RPL11, PCCA, CGREF1

Column: media-2.xlsx-Table_S6-Table_S6_Omics-specific_QTL_genes_and_shared_QTL_genes
Caption: identified here were replicated in the prefrontal cortex RNA-Seq data from the GTEx consortium (**Table S1**)
Genes (481): NAT10, HLA-A, STEAP2, FGL2, EIF2S1, HNRNPA3, DGLUCY, PTPN13, YEATS4, RPS14, CDH5, STMN3, AIFM2, FUCA2, BIRC6, HLA-C, ANKRD26, APOC1, ARRB1, MYO6, UGGT2, SYNCRIP, CLIP2, LYRM2, RPL9, RAB11FIP5, SIRPB1, TAP2, ACOT2, ACSF3, MAGEF1, TANGO2, MRPL51, COX11, TTLL12, AGPAT3, SPOCK3, SHROOM1, ACTR2, S100A11, CMC2, HBS1L, ORC2, GLDN, HTATIP2, KIF5A, FOLH1, NFRKB, SEPTIN2, INPP1, RAPGEF3, SLC7A2, MRPL54, HNRNPA1L2, FBXL4, IAH1, UBL7, RAB5B, SLC25A4, LNPK, SSH2, BIRC2, IGFBP7, TRMT61B, P2RX7, MERTK, MAP1LC3A, TRAF1, TMEM38A, FTO, GLOD4, WDR41, SCAMP4, MRPL10, MCCC1, RPA2, C1GALT1, DIP2B, NALCN, EXOG, HYI, PEPD, NADK2, MAPK12, DNAH5, ACAD11, PLCXD3, STX18, CCDC127, MRPL23, LRRTM1, ATP1A4, ZC3H15, SRXN1, RUVBL2, SLU7, RIT2, CHMP7, NAAA, ME1, EPHB2, TEFM, RPL8, HLA-B, FAAH, NSF, KIF21B, RPA3, EI24, QTGAL, EIF2B3, FASTKD4, PPIL1, SFI1, ABLIM2, FLT3, CNOT3, USP13, THOC6, EIF2AK4, CZIB, PPM1K, SYT5, LYNX1, IRF3, GMFG, NFU1, NDUFS7, MMAB, NARS1, DOCK7, ARHGEF10, GPNMB, FASTKD5, ECI2, NUDT2, POLR2E, CPNE7, CCT6B, AUH, PDHB, PMS2, VARS2, PYGB, POMGNT2, STX6, PCDHA9, PYROXD2, PLCB3, MRI1, PIGH, PBLD, RCHY1, PLIN3, GALK2, ACOT1, YIPF5, PMM2, FAM234B, NT5DC3, SLC25A24, CENPV, GFRA1, KRI1, FAM131B, NIPSNAP3A, NOL6, FN3KRP, SLC15A2, C19orf53, MCM3AP, CRYZ, APOL2, PPP4R4, RPAP1, UBE4B, PANX1, HADHB, D2HGDH, TUBGCP2, CPNE1, KIAA0825, SPAG7, RPS23, PAAF1, ACADS, NUP107, CYP4V2, MED30, TTBK2, MRPL1, SLFN5, CAST, FOXRED1, TST, FAM221A, EXOSC2, RPA1, EYS, FARP2, RAD21, GFM2, PPIL2, PDXDC1, PTGR2, CMPK1, SCRG1, PNPLA7, TMEM245, TATDN3, EFR3A, NUP85, CD46, PEX19, RNF141, DAGLB, MRE11, PICK1, ZDBF2, USP48, TTC5, PTPRN2, ESD, BLTP3A, CNNM2, SPATA7, GSDME, VPS35L, WASHC2C, DDT, GPX1, LIN7C, TIMM13, HLTF, ANAPC4, NCOR2, SIRT5, AKR1C1, PLXNA2, CCDC117, FREM2, ANKZF1, MYOM2, COQ10A, PCDHA10, NDUFS2, NDUFA10, AKAP11, CHPF2, THNSL2, HLA-E, ACTR3C, VSTM2A, DNA2, PRODH, HSPBP1, YBX2, LAMC3, ASAH1, ARHGEF12, ALDH3A2, NDUFAF1, AP5Z1, ALAD, SLC25A26, ANKRD27, C1QL3, ANXA6, UBXN6, CPNE3, COQ3, PNKP, ADD2, CD82, MTPAP, AMPD3, CCDC122, BBS7, EIF2AK1, EXOC3, MAPKBP1, L3HYPDH, PLEC, BLVRA, COG4, RDH13, CAMLG, HLA-DRB1, INO80, STK39, MYO15B, FAM167A, FGF12, ARSB, SPATA20, GSTZ1, LPIN2, TMEM70, COL18A1, BSPRY, RRM2B, TIMM21, STMN4, MKRN1, PGM2L1, ARHGAP22, COQ7, POGLUT1, JAKMIP2, MFSD6, NDUFV3, DNM1, LIN7B, KLHL5, ZFYVE19, AKAP8, MIX23, GSTM4, NTPCR, DYNC2H1, PTGR1, CANX, MTA1, SURF1, MRPL48, BTN3A2, ELAC2, CPAP, ABCC1, GPT, VPS28, QSOX1, TACC2, ARL8B, MAP2K4, DIPK1A, ECH1, CRLF3, SLC4A1AP, GDA, BOD1, ICA1L, DEPTOR, SUSD5, ATP6V0D1, SDHAF4, VPS13A, LARS2, ASIC2, TLE1, FAM114A2, NUDT12, UNC13C, PARD3, ECHDC1, TRIM65, CBR1, GSTM1, TANK, PHYHD1, QRSL1, GLCE, KCNS2, VWA8, ACAP2, CISD2, MPP7, BOK, TCP11L1, SLC2A11, MAP2, THEM6, PAPSS2, CMTR1, GALC, NMRAL1, VPS53, GIMAP1, NQO2, PCDHB14, TUBA1C, COQ6, ENGASE, ENTPD3, TTC27, WDSUB1, PDLIM3, NUDT6, CD200, ATG7, ABCA5, GANAB, NUDT14, SYNE1, AGT, MFAP1, CFAP251, MON1B, SPG7, SLC25A27, SURF6, FOXRED2, PCDHA6, NUP42, SIRPA, TRPV2, RPL10A, MYDGF, LSS, PPIL3, LMF1, RNH1, IDH3A, CYBC1, NACA, ERAP1, NME1, GATAD2A, CERS5, CPSF1, ZC3H13, MCM4, UMPS, UQCRFS1, NOMO3, RIPK2, PPTC7, SELENON, LYRM9, MRPS27, S100A13, GTF2F1, FARSB, HDDC2, EGFR, SUPT5H, MFF, DMAC2L, DENND3, KCNT1, LYRM4, PCDHGA6, LZTR1, RMND1, HSCB, AK3, BBS2, ALOX5, ARHGAP33, MRPS23, CDK18, ATP5IF1, ARHGEF28, TUBB2A, PSRC1, CCDC170, NUP88, ABCC8, ARFGEF2, CPVL, IFNAR1, GTF2B, GALM, SPTLC1, MPI, TULP3, NPDC1, ALDH5A1, MTFR1L, PTER, AGO2, IQGAP1, FHAD1, BTN2A1, RTF2, CHD1L, HDHD3, KHK, IQCB1, ADPRS, AHCYL1

Column: media-2.xlsx-Table_S6-Unnamed_1
Caption: identified here were replicated in the prefrontal cortex RNA-Seq data from the GTEx consortium (**Table S1**)
Genes (484): TIMM13, PGM2L1, BOD1, LRRTM1, SLC25A26, P2RX7, FOXRED1, AHCYL1, COQ6, AKAP11, EYS, FLT3, CMC2, SCAMP4, SSH2, ANKRD26, QTGAL, CCT6B, PARD3, MRPL54, TTBK2, DGLUCY, MED30, RPA1, ACSF3, PDXDC1, DDT, EIF2AK1, ELAC2, MAPK12, FAM234B, NDUFV3, GTF2F1, PEX19, DYNC2H1, ARFGEF2, ATG7, GFM2, AGO2, PPTC7, SURF1, BBS7, DNM1, TUBB2A, THEM6, STEAP2, CNOT3, RIPK2, MFF, TTC5, GLCE, DENND3, CRLF3, LNPK, GPNMB, SYNE1, SLC25A4, ACADS, HSCB, C1QL3, THNSL2, NME1, MFSD6, MRPS23, EIF2AK4, DAGLB, ARHGAP33, CAST, STX18, PNKP, GTF2B, VARS2, RAB11FIP5, PEPD, FARP2, NUP85, FHAD1, FARSB, ACOT2, FOXRED2, HLA-A, ARHGEF28, UNC13C, HYI, CYP4V2, ECH1, HDHD3, UGGT2, TLE1, MCM3AP, LARS2, MRI1, MAP1LC3A, EXOSC2, MPI, PICK1, TCP11L1, KIAA0825, CPNE7, HLA-DRB1, UMPS, C19orf53, TUBA1C, TBC1D7, NUP42, NUDT14, ATP1A4, FAM167A, NFRKB, ECHDC1, EXOC3, TMEM38A, CLIP2, MTPAP, PHYHD1, POMGNT2, TANGO2, NCOR2, APOC1, MRPL10, TATDN3, HDDC2, SIRPA, STX6, CENPV, SYNCRIP, ACOT1, AP5Z1, BTN3A2, PMS2, CCDC122, PTPRN2, ZDBF2, NDUFA10, SPAG7, USP13, NUP88, SLFN5, BTN2A1, SPATA7, NFU1, ZFYVE19, PTGR2, KCNS2, CISD2, VPS28, CPAP, RAD21, RPL10A, FREM2, ADPRS, UQCRFS1, FGF12, APOL2, BSPRY, CYBC1, CD82, TTLL12, DMAC2L, RCHY1, TIMM21, PCDHB14, NOMO3, MCCC1, GSTM4, HLA-C, NUDT12, NARS1, NAAA, VWA8, SDHAF4, ALDH5A1, RPS14, NPDC1, LPIN2, ICA1L, CERS5, PLCB3, ORC2, HNRNPA1L2, MERTK, GALC, MKRN1, D2HGDH, CANX, POLR2E, CNNM2, PTGR1, MIX23, CZIB, CDK18, RTF2, JAKMIP2, ARRB1, FASTKD5, ASIC2, DOCK7, RPA2, PLXNA2, ATP5IF1, CRYZ, PPIL3, NQO2, AGPAT3, PRODH, HSPBP1, TACC2, ADD2, IGFBP7, S100A11, FOLH1, PANX1, RAB5B, COX11, FAM131B, PPM1K, ABCC8, GMFG, ALOX5, MYO15B, SLU7, EIF2B3, ABLIM2, GLOD4, RPL9, POGLUT1, TRMT61B, CPNE3, YBX2, CHD1L, EGFR, LYNX1, SUPT5H, BLTP3A, SLC25A24, BIRC2, GLDN, ATP6V0D1, WDR41, DIP2B, KIF21B, SPATA20, ESD, CMPK1, MRE11, COL18A1, ANAPC4, HTATIP2, LYRM2, NACA, SPOCK3, RMND1, EPHB2, ACAD11, HNRNPA3, RUVBL2, MTA1, INPP1, SYT5, IQCB1, NOL6, AKR1C1, TEFM, LAMC3, GIMAP1, PCDHA6, SRXN1, YEATS4, ANXA6, ECI2, FBXL4, AIFM2, TMEM70, AKAP8, KCNT1, UBL7, ENGASE, WASHC2C, CPNE1, VPS53, PTPN13, ACTR3C, UBXN6, STMN3, SCRG1, GFRA1, PLIN3, RAPGEF3, CPVL, NT5DC3, TRAF1, ANKZF1, NADK2, PSRC1, RIT2, NTPCR, SYNRG, ERAP1, GALM, NAT10, SLC25A27, VPS13A, GPT, GSDME, ARL8B, PLEC, SLC7A2, MPP7, FASTKD4, SLC2A11, ABCA5, CPSF1, KRI1, HADHB, SFI1, NUDT2, S100A13, INO80, PLCXD3, SUSD5, GANAB, IFNAR1, NIPSNAP3A, BBS2, RPL8, ARHGAP22, ASAH1, DEPTOR, TAP2, QRSL1, EI24, HLTF, CD200, RPS23, CFAP251, CDH5, NDUFS7, CHPF2, QSOX1, TULP3, BIRC6, LIN7B, SPG7, ME1, FTO, MAP2K4, IRF3, UBE4B, TRPV2, C1GALT1, PAAF1, KHK, PCDHA9, ARHGEF10, MTFR1L, AK3, RPAP1, FN3KRP, PTER, CD46, IDH3A, SURF6, SIRT5, TRIM65, LYRM9, MRPL23, MYDGF, GDA, PDHB, MON1B, CMTR1, VPS35L, PAPSS2, IAH1, COQ3, ANKRD27, COQ7, THOC6, HLA-B, MYOM2, CHMP7, DNA2, HLA-E, PNPLA7, ENTPD3, SLC4A1AP, SELENON, LSS, SIRPB1, NMRAL1, PCDHA10, AMPD3, FAM221A, GPX1, TANK, ACTR2, FAM114A2, ZC3H13, ALAD, MFAP1, PPIL1, RPA3, MYO6, LYRM4, AGT, NALCN, CCDC170, PDLIM3, PCDHGA6, CAMLG, RNF141, MAGEF1, MCM4, ALDH3A2, GALK2, YIPF5, MRPS27, SCO2, GATAD2A, PPP4R4, ARHGEF12, STK39, NDUFAF1, TMEM245, CCDC127, AUH, VSTM2A, DIPK1A, MRPL51, FAAH, USP48, EIF2S1, L3HYPDH, BLVRA, TTC27, PYGB, SPTLC1, GSTM1, FGL2, KLHL5, NUDT6, STMN4, NSF, LIN7C, EFR3A, SHROOM1, NDUFS2, RDH13, BOK, TST, PYROXD2, EXOG, TUBGCP2, PMM2, ACAP2, WDSUB1, DNAH5, LZTR1, PRAG1, NUP107, MRPL1, CBR1, CCDC117, MAP2, GSTZ1, ARSB, MMAB, KIF5A, PPIL2, RRM2B, ZC3H15, LMF1, SLC15A2, HBS1L, MRPL48, RNH1, COG4, COQ10A, FUCA2, ABCC1, PBLD, IQGAP1, MAPKBP1, PIGH

Column: media-2.xlsx-Table_S7-Table_S7_Risk_genes_have_overlapped_by_previous_SCZ_GWAS_with_either_mapped_or_nearby_genes; media-2.xlsx-Table_S9-Table_S9_Replication_of_SCZ_risk_genes_by_two-sample_MR; media-2.xlsx-Table_S9-Unnamed_1
Caption: identified here were replicated in the prefrontal cortex RNA-Seq data from the GTEx consortium (**Table S1**)
Genes (74): TKT, TTC14, MED8, SF3B1, BTN3A2, MAPK3, PPP4C, SPATS2L, IRF3, UGGT2, NSF, CDIP1, ADAM10, CPNE7, TOM1L2, CNNM2, GOPC, NEK4, CKMT1B, ELP1, ALMS1, NT5DC2, FAM114A2, ACADVL, PACSIN3, PDF, NISCH, DPCD, GLT8D1, RPL12, TUBGCP4, PPIP5K1, DPYSL5, GATAD2A, DARS2, GMIP, KCNN3, SNX19, CUL9, MAPT, ANKRD27, BAG4, NAGA, SPIRE2, PPP3R1, RIN1, ZMAT2, NDUFA2, PCDHA7, TYW5, PCCB, FAM221A, HIP1R, ELAC2, NCK1, RBM6, PCDHA12, NT5C2, ZDHHC5, KHK, EEFSEC, YWHAB, ACTR1B, PCDHA3, ARHGAP1, PCDHA8, GNL3, COX11, CISD2, BTN2A1, SNX32, SPECC1, BTN3A3, NDUFAF2

Column: media-2.xlsx-Table_S8-Table_S8_Novel_SCZ_risk_genes_detected_by_our_multi-omics_data
Caption: identified here were replicated in the prefrontal cortex RNA-Seq data from the GTEx consortium (**Table S1**)
Genes (25): NDUFAF2, KHK, TTC14, CKMT1B, BTN2A1, PPIP5K1, ACADVL, TUBGCP4, FAM221A, GMIP, NSF, DPCD, SNX32, ELP1, DPYSL5, SPIRE2, PDF, BTN3A2, CDIP1, BTN3A3, GOPC, COX11, MED8, RIN1, RBM6
